Paper: PMC7485825
Gene lists read by software from the paper's tables and supplementary files (Rummagene). Names were converted to human gene symbols, whatever the organism studied; row order is not kept.

Column: pone.0238980.s003.doc-5-C1; pone.0238980.s003.doc-11-C1
Caption: after matching (further details of the outpatient copayment scheme for hypertension are described in **S2 File**)  The survey questions or questionnaire in both the original language and English.(DOC)  Click here for additional data file
Genes (6): C2, C3, C4A, C5, C6, C7
